Paper: PMC9381555
Gene lists read by software from the paper's tables and supplementary files (Rummagene). Names were converted to human gene symbols, whatever the organism studied; row order is not kept.

Column: 41598_2022_16358_MOESM1_ESM.xlsx-Supp_Table_S3-Supplemental_Table_S3_Limits_of_quantitation_for_summed_fragment_ions_and_additional_fragment_ion_quantifiers; 41598_2022_16358_MOESM1_ESM.xlsx-Supp_Table_S4-Supplemental_Table_S4_FAIMS-PRM_quantification_of_proteins_of_interest_from_20_breast_cancer_FFPE_tissue_samples
Caption: m/z was selected as the preferred balance between reducing interference, shown in Supplementary Fig. **S1A**  Supplementary Information 1
Genes (5): EGFR, ERBB2, ESR1, KRAS, MET
